Paper: PMC9546008
Source: Rummagene, which extracts columns of genes from supplementary tables. Genes are given as human symbols even where the study used another organism, and not in the table's order.

Column: EJHF-24-1183-s001.docx-3-Genes_1
Caption: gender and age (under or above median age) are provided in online supplementary Tables **S1**  Table S1. Characteristics and outcomes of DCM patients according to gender. Table S2. Characteristics and outcomes of DCM patients older or younger than the median age in the cohort. Table S3. Clinical characteristics and outcomes in DCM patients with and without late gadolinium enhancement (LGE) on cardiac magnetic resonance. Table S4. Distribution of pathogenic/likely pathogenic variants per affected gene in genotype‐positive DCM patients with a unique P/LP variant (n = 236). Table S5. Complete list of P/LP variants. Table S6. Clinical characteristics and outcomes according to genotype in DCM patients. Table S7. Clinical outcomes according to genotype. Table S8. Characteristics and outcomes of DCM patients according to distribution of late gadolinium enhancement (LGE). Table S9. Characteristics and outcomes of DCM patient according to late gadolinium enhancement (LGE) extent. Table S10. Clinical characteristics and outcomes in DCM patients with LVEF ≤35% and those with LVEF >35%. Table S11. Characteristics and outcomes of DCM patients with LVEF >35% according to presence of late gadolinium enhancement (LGE) and genotype (G). Table S12. Clinical outcomes in patients with LEVF ≤35% according to presence of late gadolinium enhancement (LGE) and genotype (G). Table S13. Clinical outcomes in patients with NYHA class III–IV according to presence of late gadolinium enhancement (LGE) and genotype (G). Table S14. Characteristics and outcomes of patients with DCM according to presence of late gadolinium enhancement (LGE) and genotype (G) with restrictive genetic classification. Table S15. Hazard ratios for malignant ventricular arrhythmias (MVA) and end‐stage heart failure (ESHF) according to L/G category and L+ or G+ compared with L−/G− status using the restrictive genetic classification. Table S16. Characteristics and outcomes of patients with DCM and with/without late gadolinium enhancement or positive genotype vs without late gadolinium and negative genotype with restrictive genetic classification. Figure S1. Kaplan–Meier curves of malignant ventricular arrhythmias (MVA) (A) and end‐stage heart failure (ESHF) (B) according to presence of late gadolinium enhancement (LGE). Figure S2. Kaplan–Meier curves of malignant ventricular arrhythmias (MVA) (A) and end‐stage heart failure (ESHF) (B) in genotype‐positive and genotype‐negative individuals. Figure S3. Kaplan–Meier curves of malignant ventricular arrhythmias (MVA) (A) and end‐stage heart failure (ESHF) (B) in DCM patients with LVEF ≤35% and those with LVEF >35%  Click here for additional data file
Genes (17): BAG3 JPH2 NKX2-5 PRDM16 LMNA TPM1 DSP RBM20 FLNC TNNT2 MYH7 TNNC1 MYBPC3 DSG2 PKP2 DMD DSC2

Column: EJHF-24-1183-s001.docx-4-Gene
Genes (19): FLNC TNNI3 DSC2 TNNC1 DSP TTN NKX2-5 DSG2 MYH7 JPH2 PRDM16 PKP2 RBM20 TPM1 TNNT2 MYBPC3 BAG3 LMNA DMD
